Paper: PMC10265985 (part 7 of 28)
Gene lists read by software from the paper's tables and supplementary files (Rummagene). Names were converted to human gene symbols, whatever the organism studied; row order is not kept.

Column: pnas.2300052120.sd01.xlsx-AstroI-GeneId; pnas.2300052120.sd07.xlsx-Astro_I-GeneId
Caption: Dataset S01 (XLSX)  Click here for additional data file
Genes (1233): EEF1A1, GOLGA8B, STPG4, PAMR1, ENO1, LRP2BP, LARP1, ARID4A, TBC1D1, CCS, SENP7, INTS10, MAGI2, PNLDC1, NEB, CNTN1, VTI1A, ZNF827, SPRY2, KNDC1, MYO10, SCGB2B2, PEX2, MMD2, DIP2C, ST6GALNAC6, MAPT, CEP85L, RND3, HIPK1, KDM5A, OSBPL11, CTNNB1, SIK2, BOD1L1, ELOVL5, HGF, CEBPD, SOD1, DYNC2H1, LHFPL6, GRIA2, BPTF, RGL1, STXBP6, PRDM16, FUS, CHD2, MERTK, CACYBP, RNPC3, PRNP, MIB1, NOCT, PPP2R3A, CTDSPL, PSAP, GPM6A, APTX, PM20D2, PTGES3, PRKN, PCNX1, CYTH1, NFIL3, POLG2, BCL2L14, ARRDC3, FXR1, DUSP16, EMP1, TOB1, DAPK1, KHDRBS3, CLIC4, GABRB1, MFHAS1, GPBP1L1, SMIM20, AKAP6, GRAMD2B, DNAJB6, CHD6, IL17RB, SGK3, MAGI1, PDE5A, SHPRH, ALDH1A1, CRYAB, DGKB, CABLES1, CRIM1, NCOR2, BCAS3, GLI2, ATP13A3, PHF10, CACNA1A, ABHD3, SNX29, PON2, ZNF516, CCNL1, WSB1, CXCL2, YTHDC1, IZUMO4, PBX1, ADCY8, FADS2, ARB2A, CCSER2, SLC44A3, SYT17, HELB, NRXN1, TBC1D5, GFPT2, NKTR, GNA14, OAT, PAQR8, SORBS1, ENOX1, MAX, PARG, DGKZ, DYRK3, ACSS1, AP4B1, ACSBG1, GPHN, GATAD1, IRF1, ADAMTS17, ARID5B, TP53BP2, RUVBL2, MT3, TTC28, HBP1, AFDN, USPL1, PGK1, ITGB8, PLCG1, SOBP, COPA, WTAP, SLC4A1AP, CELF1, NEO1, FN1, PDGFRB, CCNH, MARCHF5, NHSL1, KIAA1328, MTM1, GLIS3, AKAP10, EMID1, TMA7, MPPED2, LDLRAD3, RAI14, AK3, OSBPL9, IDH1, GPR173, TAX1BP1, MGAT5, IARS1, DNAJB4, TESK2, NFYC, ATP5F1B, GARNL3, MVB12B, NR4A2, RPRD2, MED27, ZNF292, GBE1, AOPEP, GCLM, PPP2R2B, SUCLG2, HDAC8, MAP4K3, PLOD1, SNX31, ACADVL, BIRC2, FGF1, ACACB, KCNMA1, FNDC3B, CFAP96, SMS, DHRSX, FSTL5, RDX, STARD13, TSPYL2, USP6NL, TYW3, KLHL25, MAPK8, PPFIA2, BTAF1, FREM2, SPTBN1, RSRP1, SLC2A12, HSD17B12, MYORG, ZFPM2, NSD3, PIK3R3, MTSS2, SPTSSA, FBXL17, UST, FKBP4, UNC79, TSPYL4, HMGB1, MEIS2, PPP2R2C, F3, BMPER, TLN2, NPAS3, ZNF331, FARP1, PTPRA, PPARA, TSPAN5, SIPA1L1, ADAM32, RHPN2, EXOC4, NLGN4Y, AHCTF1, APBA1, B3GLCT, SAT2, RIC3, STK24, TOX, MYH9, MAFF, TAF4B, HSP90AA1, CST3, SSBP2, CARS2, MAP7D2, AKAP8L, CC2D2A, PHACTR3, TAPT1, CDH4, KANSL1L, ALCAM, MAPK4, NASP, HLCS, FRMD5, HAPSTR1, SLC1A3, IMMP2L, IRAG1, HSPE1, CCDC171, UBE2D3, TCP1, ASH1L, SPIN1, STRIP1, TMEM165, UBE2W, ATRN, SEMA4B, CACHD1, TMEM108, DNER, CTIF, STOX1, RGS16, CCDC138, SLC38A2, BIRC3, SGCD, CNN3, SELENOF, SRRM1, MAP3K8, MRTFB, MID1, DPH6, ANKDD1A, RBFOX2, HERC1, AP5M1, BCR, ADD1, TACC3, ETV1, CLYBL, NFAT5, OVCH1, HIBCH, RALGAPA1, NRP1, NCKAP5, HSPA5, ESRRG, JMJD1C, RIN2, ITFG1, ARGLU1, PCM1, MORF4L2, NR3C2, RELB, CD44, GLI3, HIPK2, ZFYVE16, IPO7, CDHR3, R3HDM1, HEPN1, GABRG1, SESN3, TRAPPC9, SPRED2, HBEGF, ERBB4, IL1R1, PIBF1, PTPA, CHPT1, DIPK1A, RNF10, ZEB2, POU2F1, FNBP4, SFXN1, MBD5, PDLIM5, DDX46, ALG14, SEC14L1, DNAAF9, ATP2C1, ZFHX2, RPS6KA2, ALDOC, TBCK, EXOC5, ARHGAP24, NKAIN3, MRPL18, ARMH4, GPHRB, PHKB, MARCHF1, JUND, LARGE1, DRC11, RANGAP1, RAPGEF2, HSPB8, EIF1, UBB, RELCH, SMAD1, ZRANB2, GPSM2, HAP1, DNAJB2, CDH20, ZFP36, SCUBE2, TSC22D1, RGS7, C2orf69, GPR75-ASB3, TMED8, CCT5, SMIM8, MTCH1, BCO1, SRRM2, ZFAND6, POU6F2, COMMD10, ANKRD36B, SPTAN1, AUTS2, LCA5, CALU, KMT5B, MEST, RGN, ANKRD26, ZHX3, SARAF, ACTG1, P4HA2, PHYKPL, PTPN22, P4HA1, SIPA1L2, FOXP1, PTN, MARCHF3, SLC39A11, TEAD1, SNAP23, TEX2, EIF1AX, RALGPS1, SERPINE2, ERBIN, TNC, SLC1A2, ARHGAP31, MAPK1IP1L, TRIM26, SYAP1, DDAH1, CCT6A, SEPTIN7, TPCN1, TRAPPC12, GIGYF2, DGKD, TBL1X, ERC1, CAP2, FGF2, PIH1D1, UBE4B, NCOA1, ANKRD36C, PDE10A, HSPA6, DIP2B, TNFAIP6, GJA1, PALLD, PDE7A, SUMF1, PPP4R2, UNC5D, ERCC1, OAZ1, HSPD1, PLCH1, CCDC6, OTUD7A, GNG12, NAA50, PLOD2, PDXK, SEL1L3, UGGT2, FNIP1, CAMK2D, EPAS1, NFIA, ABCA1, OPA1, ITPR1, MAP4K4, RNF213, EZR, SON, ADCY2, AHSA1, OSBPL3, ZNF10, SLC14A1, PPIP5K2, RNF38, ADAM9, LDLR, PTPRM, RANBP3L, CLU, PCDH10, CCND2, SDK2, SALL3, APBA2, NAV2, NR4A3, LAMC1, IQCB1, SNRNP70, AGL, NCAM1, ZFAND5, LCOR, MRTFA, HSPB1, LRCH1, TUBB2B, ABTB2, ALDH1L1, P2RY14, TNRC6B, VPS13C, U2SURP, GOLGB1, PLPP1, CAST, UBE3C, EGR1, CAMK2B, ACTRT3, TIMM23B, MBNL2, SCN11A, ATP8A1, GRIA4, EML6, CAMK4, PEBP1, PLSCR4, TEX14, TENT4B, ZNF532, MED12L, NKAIN4, ACAP2, PADI2, ZNF248, RDH10, DNAJA4, UBAC2, ATF3, CSRNP1, CSNK1A1, INVS, LRRTM2, PPP1R15A, ETNK1, TEP1, PPP2CA, NAA16, PCDH7, PRKD1, SGMS1, HRH1, FANK1, IRAK1BP1, SMURF2, SCG2, ZNF518A, CAMK2G, CCT4, LDLRAD4, SPOCK1, TUBA1A, PEG10, DOCK4, FGFR1, FBXL14, SOD2, ACTB, RRAD, KLRD1, TLR4, BTBD9, RTN4, LCNL1, B4GALT5, SH3BGR, DMD, CCDC88A, GATM, FAT1, SOX4, KTN1, OGA, NRG2, HERC4, MLLT10, GRIK4, ZEB1, SLC27A1, RASSF8, SLC7A2, YWHAG, EPS8, SDCCAG8, CERT1, FAM13A, CBR4, ARHGEF10, NUCB1, TRPC1, FAM168A, ENTPD1, UQCRC2, AP1AR, DOCK5, DOK5, APC, SRGAP3, PLCB1, KAT2B, HS3ST3A1, ANKRD37, ITPKB, PARP6, XPA, CAPZA1, LATS2, FHOD3, PPP1R9A, ZSCAN5A, ARL8B, IFRD1, PDE9A, HIVEP2, NRBP2, EPHB1, LGI4, DHDH, PIK3C2A, PIP4K2A, DNAJA1, ASAP1, CA2, LRBA, PAPLN, SYNM, TYW1, NTM, PGCKA1, ARSJ, KANK1, DNMT3A, PDE4D, MPHOSPH8, ARL15, NRIP1, CIP2A, NDRG2, SMC5, LRP1B, FOS, UFSP2, STON2, CLK1, PRXL2A, SCARA3, CAMKMT, HEATR5A, DUSP1, FKBP5, STX8, RNF217, TTC17, COL21A1, GALNT2, TANC2, CCDC121, NUDT4, VPS45, LAMP2, PNP, PLCG2, KIAA0319, LARP4, RNF111, FNDC3A, LYN, UBE2H, CALM2, DLC1, CREB5, AGT, RANBP2, CEMIP2, CHD9, AKAP7, HSPH1, TRIO, ARNT2, RBM23, WDPCP, CLIP1, ZFAND2A, AZIN1, ADHFE1, PLEKHA6, MICU2, PHKA1, HIF3A, SIX4, PDCD6IP, BBS2, ARID1A, DMGDH, RBM28, DYNC2I1, ADGRL3, EPC1, SPATA6, PCDH17, PCSK5, ANKFN1, LYPD6, SEPTIN11, TET1, TSC22D2, RBAK-RBAKDN, HSPA4L, GNPTAB, SLC39A14, NKIRAS2, EFR3B, UBC, EPS15, YAP1, RERG, CREM, TENM2, OAF, GNAS, RASSF4, FEM1C, PRDM2, H3-3B, ZFP36L1, PMVK, AHCYL1, MKRN3, ANO6, STAT3, CA13, TRIB1, DNAJC1, OXR1, SESN2, SAMD4A, SCAPER, HLTF, STIP1, PPP3R1, SCMH1, ZNF862, GPT2, JAKMIP1, RBKS, ROCK2, WASF3, LUZP1, RNF130, EPN2, SLC25A48, MCL1, C17orf67, HNRNPC, TMTC1, LHFPL2, MAP2K5, ENTREP1, TPD52L1, NUDT9, RPS6KA3, PDE3B, CSNK1E, ACACA, TMEM132C, ANKUB1, SPOP, ABCD2, CDH10, WDR48, PCGF5, WWC1, GPBP1, HNRNPA2B1, CPED1, PHC2, RNF122, BCAT2, SFXN5, TARS1, PNRC1, ST3GAL1, DCAF5, TAFA1, HSD17B7, SLC6A11, CPEB4, FGGY, APP, PTPN4, AIG1, TIPARP, NOP58, ARAP2, FAS, KIAA1755, TFDP2, RNF43, HOPX, RAP1B, DSEL, RCAN1, BICD1, PLEKHG1, GPN1, ZNRF3, TPST1, FAM171A1, ARL17B, MXD1, CEBPB, DNM3, GAPDH, SDCBP, GRID1, SLAIN1, SLC4A4, ACSL3, PNPLA8, LRRC4C, DENND4C, KIAA0930, TUBA4A, TCEAL9, ACSS3, IER5, PRKRIP1, HSPA1B, FAM107A, IRAK2, CERS6, UBR1, ROBO1, SCARB2, HERC2, USP3, CIRBP, ITPRID2, HOMER1, CYP46A1, PABPN1, ANXA5, FOXO3, HSPA1L, RAB21, USF3, SNX3, JUNB, SEC24A, AKAP13, C2orf72, TRPM3, NSD1, PSD2, NR4A1, BCL6, AKT3, IRF2BP2, QKI, TMEM164, MAN2A1, TENT5A, PRPF38A, TUT4, EPB41L4A, NTRK3, ADAMTS9, HERC3, ZFAND3, EGLN3, NALF1, FOSL1, RAB6B, ANTXR1, FBXO11, ETNPPL, UPF3A, EFNB2, WWOX, DNTTIP2, SLC6A1, WDR73, SRSF5, SERPINH1, TMOD3, PPFIA1, TECR, DECR1, BABAM2, ACOT11, RBM33, RGMA, SLC5A3, ZNF24, CRY1, LRRC23, PRLR, SPON1, AP1G1, PWWP3A, C2CD5, AGAP1, LRRC3B, FERMT2, RNF169, DCAF10, GRAMD1C, NFKB2, LUZP2, LUC7L3, CHLSN, CRADD, ATP11A, CEP350, BID, SEPTIN9, ARL5A, TMEM132B, PLA2G4C, CHD1, PPP6R2, DNAJB1, GPATCH8, NFKBIA, CTNNA2, PABPC1, EXOC6B, JAKMIP2, GPAM, VWA8, WDR70, BMPR1B, COLEC12, SELENOW, ARIH1, ZNF423, MRPS6, PGAP1, WHRN, BBS5, MAP4K5, PPP1R15B, NCEH1, USP38, IRS2, DEDD2, FMR1, RHBDL3, CEP192, DOCK1, CD83, ITGB1, GOLGA1, SGMS2, GLG1, GLS, CRB1, FOSB, ACSBG2, ELOVL6, TDRD3, NBPF26, FAXDC2, PLD5, GRM3, BCL2, KITLG, MBOAT7, CPEB2, VIM, HDX, RASSF10, SPRED1, DCHS2, SRGAP1, GNAL, GNAO1, TMEM123, UMAD1, JUN, ELL2, MACROD2, ST7, PNN, ZBTB11, CDH11, GRAMD1B, WNT5B, PHF21B, FAM171B, KDM6B, LGI1, MOK, AQP4, DERA, FERMT3, HSP90AB1, DOP1A, FOXN3, GCNA, SIK3, DGKG, PAPOLA, EFR3A, TMOD2, FCHSD2, ECHDC2, PER3, CDKL1, TULP2, MARCHF6, PSME4, AMOTL2, TFRC, GON4L, LGR6, ATXN10, PTK2, ERI3, ZBTB21, HSPA8, RHOJ, PARD3B, MAK, TRA2B, TSHZ1, ZNF280D, FBXO30, RGS6, KCNQ3, PCBP1, RFX7, NUFIP2, ARHGEF3, CLASP2, MCU, TPT1, MKNK2, FBXO32, UBAP1, ETV6, STK33, EMX2, BAG3, LPAR1, FTH1, NAV1, ZHX2, DENND5A, TWSG1, PPP1R3C, NAMPT, BRINP3, FAF1, SCFD2, GADD45B, BICC1, PAN3, SFXN4, EIF4E, PLIN5, SYNE1, CSGALNACT1, HDLBP, DIPK2A, CFAP70, CPQ, ABI1, PI4K2B, KIAA0319L, GAREM1, KCTD7, CD38, BAIAP2, HMGN3, BANP, HSPA1A, ARMC2, PDZRN3, ERRFI1, CEP112, MAIP1, LRRN3, LRRC7, CSTPP1, PEAK1, EEF1G, RORA, IL6ST, CWF19L2, MOB4, PLXDC2, CTH, SOX9, TRAF3, RYR3, RPS27, KANSL1, TRIM69, BCKDHB, SHOC1, ACTR3B, RERE, FOSL2, CD59, HUNK, NFIB, TNS3, LRRFIP2, PEA15, CUL5, SLC7A11, UAP1, ADAM17, SQSTM1, TASOR2, TMEM135, DGLUCY, KCNIP1, FRMD4A, MAP2K3, FARS2, RGS2, SLC25A12, KLHL32, ATP6V1C1, DNAJC7, PRKAR2B, CROCC, ATE1, CHORDC1, ENAH, CRPPA, HPSE2, GRIN2C, BACE2, CHCHD3, ZNF98, CTNNAL1, DDR2, GEM, YWHAQ, FTL, SLC20A2, ARHGAP5, CYLD, MICALL2, FASTKD1, PHLDA1, MINK1, XYLT1, STK40, DPP10, NBEAL1, TECPR2, ARID4B, ST13, CCN1, KIAA1671, TCIM, TMPRSS9, SLC7A5, DAAM2, CLEC16A, CARMIL1, SREBF2, OSBPL1A, PPP3CA, APOE, RYK, KAT6B, EHMT1, HNRNPU, MYO9A, EIF5, CTXND1, HSPA4, ITGAV, NKRF, LIMS1, ACYP2, TBC1D23, DST, FTO, RPAP2, SPSB1, SNED1, TAF15, LSMEM1, KLF12, CACNA2D3, FBXL7, TAFA5, RYBP, NFKB1, SLC3A2, BCAR3, ITSN2, NUDC, LONRF3, POU2F2, ATP2B2, NDUFV1, MYO1E, CRLF3, PPP2CB, ZNF83, HSPA9, ALDH7A1, SAMTOR, TPP1, DENND1A, GIPC2, CAPS2, SLC35D4

Column: pnas.2300052120.sd01.xlsx-AstroII-GeneId
Caption: Dataset S01 (XLSX)  Click here for additional data file
Genes (1500): ZNF532, ARL8B, ZFP36L1, LARP4, UTRN, IRAG1, ANO5, ERGIC1, DNMT3A, TPCN1, FAM168A, SRGAP1, ZNF83, HSD17B12, FGF2, SLC25A43, DRC11, ATP2B2, RNF38, ABTB2, DNER, UGGT2, PRRC2C, ETV6, ARMH1, CRLF3, MEIS2, PTGES3, DNTTIP2, BAG3, PPP1R15B, NCKAP5, FNDC3A, NOP58, CCDC59, DAB2IP, TMTC1, PCNX1, CPEB2, ANAPC16, SYT17, DNAJA1, ST13, MANBA, PHYHD1, NRG2, DENND1A, STAG1, ARB2A, RBM6, SLC9A9, ZNF701, PDLIM5, NCOR1, AHI1, MAP2, CNN3, ZNF516, ENTPD1, ZZZ3, CHORDC1, MICALL2, UBE2H, ASCC1, SLC27A1, WDR59, DENND4C, NCOR2, MTMR1, GOLGA8B, EPN2, IER5, PRKD1, CCND2, CASKIN1, SPART, RIPK2, GYS1, DNAJB4, DLG1, CALD1, TASOR2, CD59, KLRD1, NFKBIA, NBPF19, ZNF331, CCSER2, TMEM108, GNPTAB, ANTXR1, CACHD1, MAP2K5, WWC1, ZNF423, NSD3, FRMD4A, SMIM20, SEC63, WDR73, MKNK2, WNT5B, RPRD2, CSNK1E, FNDC3B, MARCHF5, HIPK1, STK33, AMOTL2, RGL1, TMEM164, ADAMTS9, CRIM1, PROX1, SERPINH1, CCNL2, LONRF3, EGR1, YWHAG, PPP6R2, WDFY3, FXR1, CPQ, TENT4B, CDKAL1, LDLR, DHRSX, PI4K2B, MAPT, IFT88, CTNNB1, JUN, SF3B1, GOLGA8A, MPRIP, MAML3, TXNIP, CCN1, RIMS2, TET1, DMD, ADAMTS17, ARSJ, ICE1, ZNF346, PTPN4, TMEM135, CELF1, TRIO, OVCH1, MMD2, ARHGAP24, RNF43, HNRNPDL, SPTBN1, CAT, BANP, ACO1, TAPT1, MTOR, SEPSECS, CACYBP, PGK1, TCF7L2, CCDC13, TLCD4, SPRED2, VTI1A, FAM193A, RBMX, FKBP5, CWF19L2, DNAJA4, RBFOX1, JARID2, KIAA0319L, SFXN5, FAM107A, NRP2, TNS3, JAKMIP1, TUBB2B, SLC14A1, ARMC9, IQCK, PLCB1, RERG, OGA, IBTK, NUP210L, TMEM232, KIF16B, ALDH7A1, FERMT3, DOCK1, NBEAL1, FOXN3, MAP4K5, FTL, SLTM, EFR3A, MEF2C, PCNX2, PRDM16, SRRM1, CRB1, MAP7D2, USP40, LRBA, SRRM2, TYW1, PLVAP, BABAM2, DGKG, COBL, VIM, WIF1, HIBCH, CCT5, TBC1D5, TRAF3, RB1CC1, SRGAP3, SLC4A4, MORF4L2, FGD4, GRID1, TCIM, CAMK2D, UBE2D2, RPS6KC1, PSD2, GFPT2, DNAH7, GPATCH8, HUNK, GEM, PDE3A, FOSB, KAT6B, CFAP70, PPP3R1, ARID1B, ADAM17, ZNF326, STX8, TRPC4AP, PLOD1, TBC1D1, GPN1, HOPX, HERC3, PHF10, PPP4R2, IQCB1, DCUN1D4, HSPA1A, PRR14L, MTCH1, CEP164, SPRY2, SETD2, FYN, HSPA4L, APBA2, TRIP11, NTRK3, TBL1X, ERCC8, HSPA8, PHF3, CALN1, SLC5A3, RPL37A, PPP1R9A, SLC15A2, P4HA2, BAZ2A, ANKDD1A, WDPCP, EIF5, USP24, SKIC3, PPP1R3C, FER, GJC1, UQCRC2, GAREM1, ADAM32, G3BP1, ECHDC2, PTK2, PLD5, ATRX, IMMP2L, ACOT11, CTNNA2, PSME4, ATP2C1, FAXDC2, AKAP13, LGI4, EIF1, ARHGEF4, CAPZA1, CERS6, RORA, LGI1, BCAS3, ETFA, ALCAM, DPP7, ARL5A, SCP2, PPP1R15A, SLC6A11, PEA15, CACNA2D3, MAGI2, PWWP3A, CLASP2, YLPM1, GPHRB, EFTUD2, YWHAQ, ZNF280D, CFAP47, YTHDC1, PAQR8, TMC4, GPR173, ADHFE1, RBFOX2, PPP3CA, SDK2, RNPC3, THSD7A, BRWD1, EZR, MAIP1, MAPK8, PDZRN3, LRRC4C, HERC1, CSNK1A1, APC, POU2F1, NR3C2, GPHN, MYO9A, CEBPB, SERPINE2, RUFY1, PARP6, PRKAR2B, CHD6, FOSL1, KNOP1, ELOVL5, ITGB8, TSC22D2, LUC7L3, RYK, GCNA, APPL2, ATF3, DMTF1, DMXL2, PMVK, CLIP1, ARRDC3, LARP1, TSC1, RBM33, CTXND1, EPHB1, MRTFA, PLPP1, SLC20A2, SUMF1, DIP2B, KDM5A, PRKN, CCT3, SBF2, SEMA4B, UBE4B, P4HA1, BDP1, NAV1, KNDC1, ERI3, SLC3A2, FGF14, CHD1, GABRB1, MAK, ARHGAP5, AHCYL1, DPH6, SGCD, TENM3, LRP2BP, UNC79, SQSTM1, AP4B1, SYNM, HDX, TUBGCP2, ITSN2, EIF2B3, MAGI3, SOD1, AP3B1, PER3, B3GLCT, CHLSN, PPIP5K2, ZNF721, RNF13, DIPK1A, ADCY2, PDGFRB, PIK3R3, AP5M1, TYW3, RNF122, BBS2, GRAMD1B, PADI2, SLC1A2, MED13L, HBP1, LRRC28, DTNB, WRN, GIPC2, SLC25A31, RNF19A, ATP9A, MMP16, ZNF292, ADAMTS10, SUGT1, RNMT, RPS6KA2, STRIP1, PHYKPL, LIFR, PPP2R5C, ABI1, STPG4, ZNF827, CAMK2G, HSPB8, DYM, TACC3, NME7, SHPRH, ROBO1, MERTK, CERT1, WDR7, B3GALT5, PRXL2A, KCTD7, PABPN1, ABLIM1, SAMD4A, BIRC3, EXOC4, FRMPD2, SCAF8, MGMT, EFR3B, EXOC1, MACROD2, ANKLE2, GRIA1, AKAP8L, AKAP7, FNIP1, TRIB1, RNF115, NR4A2, TMEM165, AKAP6, FHOD3, NAA50, POLG2, ATP13A3, HNRNPC, DENND2A, PIK3C2A, RALGPS1, TDRD3, PAPLN, LYN, SORBS1, EIF4E, SPPL2B, BID, XPO1, OAF, NFKB1, NUDT9, GPM6A, SEM1, RHOQ, SEMA4A, MLLT10, RANBP2, EPS15, UBE2D3, BCR, ARMCX5-GPRASP2, DPF3, ANO6, KTN1, ATXN10, PPARA, SPSB1, ELN, SIPA1L2, ENTREP1, NINL, PTPA, OLFM2, RIN2, SEMA3A, CEP170, TECR, GCLM, CPT1A, ANKIB1, BCL2L15, JUNB, NPL, ZRANB2, PPP2R2C, MBD5, LATS2, CST3, HFM1, CD83, VPS13D, DPP8, TAFA1, IL6ST, MYO10, AOPEP, RALGAPA1, RTN4, FTH1, TEAD1, RBM26, ELOVL6, MED12L, MFGE8, UBR1, FAT1, TSPYL4, NAALADL2, KITLG, MOB1B, ZSCAN5A, FCHSD2, NASP, EGLN3, EHMT1, KIAA0319, COLEC12, KIAA1671, SALL3, CCT6A, HSP90AA1, ZNF98, MOB4, SMG6, MPPED2, ANKRD36C, PDE7A, SEC14L1, DDAH1, ARID4B, ZBTB7C, MCL1, NR2F1, ELL2, GNG12, CERS4, PTPN13, PDE4D, NLGN4Y, GPR75-ASB3, AKT3, SLC7A11, PAPOLA, FARP1, CDH4, UNC5D, BRIP1, LONP2, NCOA1, ALDOC, LAMC1, NKTR, ASXL1, AUH, MAN2A1, SLC39A6, ARFGEF1, TTC17, POU6F2, SON, SLC39A14, HNMT, CHL1, GOLM2, NWD1, HSPA1B, USP38, SMURF2, ROBO2, LHFPL6, FAM171A1, DARS1, AKAP9, PLXNB1, FAM171B, CTDSPL, SENP7, KIAA0825, OXR1, ITGB3BP, SLC6A1, DECR1, DNAAF9, CEP85L, ATP8A1, NAA16, CRYL1, FARS2, SESN2, ZFAND2A, PNPLA7, AHCTF1, GRIA2, ALDH1L1, NFYC, REV1, GCC2, AGAP1, OSBPL3, ALDH1A1, PCSK5, RNF130, RANBP3L, TRAPPC9, MRPL18, CLU, PEAK1, MPHOSPH8, USPL1, ADGRL3, ZNF277, AP1G1, CCDC30, SCUBE2, LDLRAD4, ZMAT1, CDK8, ZBTB38, PARN, SOBP, JAKMIP2, ARRB1, DOP1A, TSHZ1, LDLRAD3, ENO1, STK17A, PRNP, EZH2, OSBPL1A, ANKRD36, PDE10A, PHF21B, TSPYL2, HSPA9, CLYBL, SLC35D4, ASAP1, HMGB1, CPEB4, FBXL17, GRIN2C, LUZP1, SNX3, SREBF2, JMJD6, MAP2K3, BCL6, TULP2, SLC25A48, LIN52, ACSS1, TEX14, CUEDC1, PRP4K, MTCH2, RPAP2, ZSWIM5, GPHRA, CHD8, METRN, P2RY14, TP53BP1, WNK2, PAQR3, YARS1, SCMH1, LUC7L, MEST, TPR, NIPSNAP2, CLIC4, ITGA7, UVRAG, CAP2, SNAP23, SPIN1, WDR49, NFIL3, COPA, CBFA2T2, ERC1, ACER3, SMS, RBAK-RBAKDN, CPLANE1, MID1, MKRN3, PGAP1, SDC2, ASH1L, DEDD2, HS3ST5, AIG1, SLC7A2, TPT1, MINK1, GSTM2, SLC44A3, RGS7, TP53BP2, WSB1, RAB11FIP3, NUDC, SEPTIN9, UBE2W, ACSBG2, MAP3K5, SDCCAG8, ADAMTS19, ZNF248, PCM1, HSPA4, HIVEP2, VAT1L, TMEM123, SORCS2, CYP46A1, CRY1, NUDCD3, PEG10, COMMD10, ZNF710, IDH2, SGIP1, NAA35, SMARCC1, BCL2, TTC28, RPS27, KANSL1, VPS45, AHSA1, CUX1, GATM, MDN1, ADD1, DCAF5, CFAP96, GRIK4, EMID1, BMPER, STIP1, BMPR1B, VWA8, PSAP, XRN1, SLC25A17, TMPRSS9, RBKS, GRAMD2B, PIP4K2A, TRAF2, GLS, USP3, FANK1, FGFR1, CCT2, FNBP4, STXBP5, SEPTIN11, APP, RYBP, BIRC2, PCBP1, MAGI1, COL21A1, VPS13C, TBCK, CCAR1, USF3, NKRF, MRTFB, CLEC16A, CEP192, SRPK2, HLTF, AP1AR, GPBP1, C2CD5, HDAC8, NCAM1, RUFY2, RFX7, DOCK4, EPAS1, CABLES1, ZFAND6, ACACA, PDXK, RYR3, CPED1, TCEAL9, ITPKB, PHACTR3, G0S2, MEAK7, CHDH, PABPC1, SMIM8, CDC16, ZKSCAN1, GDPD1, ABHD3, USP6NL, CYLD, APOE, DCAKD, ARMH4, FSTL5, PBX1, RFTN2, CHD9, SEL1L3, CCDC57, ATP6V1C1, BICC1, LAMB4, CEP112, TRIM69, BCAR3, CDH10, PRPF40B, C2orf72, HSPH1, KIAA1755, PDE9A, SPATA6, MAP4K4, GOLGB1, APBA1, CHN1, EMP1, CIRBP, PRRX1, UBXN2A, TBC1D22A, TUBA1A, PNN, SPTSSA, MARCHF6, PNLDC1, DGKB, ALG14, BACE2, UFSP2, NKAIN3, ID2, SCARB2, RGS6, LRRC3B, ZNF609, NFIA, RASSF4, NUDT4, STON2, MSX1, HTT, KANSL1L, TNRC6B, GABRG1, HNRNPA2B1, GADD45B, NCEH1, NRIP1, FOXO3, SPON1, WASF3, VPS35L, AKAP10, PAN3, IRF1, RELCH, BTBD9, PDE8B, MPHOSPH9, CHADL, CEBPD, GNAO1, NOCT, RHOJ, CCNH, NHSL1, TRPM3, PLOD2, RAPGEF3, RAPGEF2, ANKRD36B, ZNF251, ENAH, OPA1, DNM3, ZNF10, PALLD, IRAK1BP1, CD38, ITGAV, RBPMS, AP3D1, PCSK6, CHFR, FTO, MYO15B, SPMAP2L, PRICKLE2, MCU, RANGAP1, PTPN9, ZBTB11, SLC25A29, HDAC4, GSAP, PNRC1, CSRNP1, NAMPT, ADA2, RBM28, ZNF254, CEP162, FGGY, EEF1A1, ZEB2, COP1, KLF12, CSTPP1, UBAC2, CCDC81, RSRP1, NFKB2, ACTRT3, NEK11, RAC1, GNAL, DHDH, LARGE1, TANC2, SUSD4, DAAM2, DNAJB2, PIP5K1A, MT3, RHPN2, ZNF91, DDX17, PRRT2, CDH11, NUP214, EFNB2, HPSE2, RASSF10, SLC4A1AP, DYNC1H1, ZNF780B, FBXO32, TUT4, BRINP1, MGA, RNF10, LRRFIP2, HNRNPU, TUBA4A, BMP2K, GPC5, KDM6B, CIRSR, ATP5F1B, NR4A1, PIAS1, GPT2, TRAPPC12, RAD52, ZHX2, INSR, EIF1AX, TENT5A, CMYA5, FREM2, U2SURP, WDR20, SIK2, GNA14, DNAJB1, HIF3A, MBOAT7, LIMS1, ERCC6L2, SHB, ARNT2, MARCHF7, SCN11A, GON4L, SLC10A1, RGS9, TMEM132C, MAP4K3, SMARCC2, SPOP, TAF15, SLF2, PCDH17, DAPK1, LUZP2, FKBP4, DNAJB6, PPP2R2B, NR4A3, NFAT5, KIAA1328, USP54, EIF2AK3, SOX9, SRSF11, DCHS2, KIF2A, GBE1, FMR1, TAFA5, CTNNAL1, TPST1, SH3RF1, CLK3, ABCD2, ZC3H11A, TSPAN5, RNF169, PM20D2, ARGLU1, ARHGEF10, CEMIP, HMGN3, FOSL2, PAMR1, EGF, GNAS, SAP30BP, NKIRAS2, ACTB, GPC6, ROCK1, ANKS1A, ZNF800, ZFP36, ERCC1, CCDC171, SCAPER, CC2D2A, SOD2, DYNC2H1, SNRNP70, SMC5, B4GALT5, DYNC2LI1, MALRD1, PTPRM, WWOX, SFXN1, PAAF1, SDCBP, SOX4, TRIM26, SMAD1, PRKAG2, ZRANB3, PRDM2, HSD17B7, IL17RB, ZNF24, ZFYVE16, MYEF2, RERE, ARHGAP31, TCP1, TLN2, ETV1, ANXA5, RUVBL2, DNM1L, INVS, APTX, FGF1, TCHP, NSD1, ACAP2, DNAJC7, ACSBG1, CHST9, ETNK1, MIB1, NFX1, CTIF, LRP1B, ANKFN1, PTPRZ1, NPRL3, WDR70, HIKESHI, SNED1, HERC4, HSPD1, BTBD8, RASL12, ZMYM4, ECE1, FUS, DGKD, NALCN, SLC33A1, MCPH1, ACACB, LCNL1, GRAMD1C, HSPA5, SOX6, CAMK4, MFHAS1, LIMCH1, CAST, SLC25A12, HS3ST3A1, HGSNAT, HSPA6, SIPA1L1, EVL, LRRN3, RAB21, RASSF8, OSBPL11, FGFR2, ATXN2, GFAP, LRRTM2, FAT3, GPI, CENPV, LRRC23, CAMK2B, SETX, FOXG1, FBXL14, KCNMA1, NDRG2, STOX1, DDX46, MTA3, TOGARAM2, NRP1, MRPS6, KATNBL1, NALF1, PRPF38A, EEPD1, FAS, STAT3, PCDH10, IFRD1, FGD6, SEPTIN7, ACSS3, BRINP3, ANKRD37, CALU, ALKBH5, TEX2, GARNL3, CACNA1A, DUSP16, IRS1, SESN3, ITFG1, ARID1A, UAP1, FERMT2, AGO4, SLC38A2, CCDC14, ENOX1, ADAM9, SARAF, DLG2, FNBP1, CARMIL1, RYR1, NEB, UBB, HELB, KLHL25, PRKRIP1, DISP3, BAIAP2, TBC1D23, BICRAL, RNF180, CACNB2, NRXN1, DGKZ, GJA1, MTM1, KAT2B, PI4KA, SLC8B1, NAV2, KIDINS220, CNNM2, CDHR3, HGF, AUTS2, PLCG1, PLA2G4C, ADGRA3, SMARCA2, ZNF75A, ABCA8, GLIS3, SNTA1, FAF1, CRPPA, CALM2, HSPA1L, ADAMTS1, APC2, SUCLG2, FBXO11, R3HDM1, RPS9, AGL, SIX4, DYNC2I1, SPOCK1, GMPR, TFDP2, PDE3B, BOD1L1, PEX2, ZEB1, CEP290, PUM1, BCKDHB, CDK2AP1, RFX3, ANKRD17, SLC25A13, NT5C2, MAFF, CAPZB, LRRC49, TLK2, CXCL2, PHC2, C2orf69, OTUD7A, SLC7A5, KCNIP1, HEATR5A, NFIC, TMEM47, FBXO30, GLI2, POU2F2, RAD9A, MBNL2, STXBP6, SPTAN1, HSPE1, TESK2, HRH1, BPTF, CRADD, ST6GALNAC6, DSE, DDR2, SCAF4, CEP350, CDH20, TMEM132B, NTM, OAT, CLDN10, TJP1, HDLBP, ACTG1, ERBB4, PTPN22, MOK, FEM1C, DNAJC1, GRM3, ACADVL, SYNE1, CSGALNACT1, SELENOW, ERRFI1, SHF, HIPK2, SPECC1, DSEL, COL18A1, FRMD5, IDH1, WHRN, SCFD2, PDSS2, ICA1L, PREX2, FOXP1, SETD5, NUCB1, IRF2BP2, YAP1, STK40, PDE7B, ST3GAL1, HSPB1, EXOSC10, ERBIN, CLK1, LARS1, EMX2, FZD3, DERA, C17orf67, LSMEM1, HIP1R, SLC39A11, CREB5, DLGAP1, SLC1A3, KMT2A, TMEM260, PIBF1, KPNA5, RSRC1, PCDH9, NPAS3, CDKL1, DPP6, ACYP2, SUFU, KLHL32, PPP2CB, NEO1, CCDC138, EPS8, ACSL3, CREM, MARCHF1, TMOD2, RGN, CCDC6, MAOB, TECPR2, IARS1, PLCG2, LRP6, ATP9B, SHOC1, S100A1, MYH9, DMGDH, SPTBN4, RNF111, CHCHD3, KCNIP4, SH3BGR, TIPARP, RGS2, ATG10, TARS1, MICU2, CRYAB, RGMA, ARID5B, UBC, ZER1, ZHX3, MTSS2, UPF3A, ZFHX2, CGAS, RHBDL3, QKI, BLTP1, PPP1R12B, ANO10, NUFIP2, HSP90AB1, CCPG1, TIMM23B, SGMS2, FBXL7, OAZ1, PPFIA1, NKAIN4, IPO7, CEMIP2, CD44, FOS, SGK3, SLC24A3, ITPR1, SAMTOR, CCDC191, JUND, CCT4, SEZ6L, DGLUCY, RNF213, CTSH, TENT2, WAC, NFIB, PTN, CHKA, CCDC121, OPHN1, BOC, DCLK2, AFDN, ADCY8, TNC, VAPA, MVB12B, CSF1, SNX29, HERC2, HOMER1, RABGAP1L, XPA, FADS2, ANKRD26, KANK1, PLEKHG1, MAPK4, ESRRG, TAF4B, LYPD6, PPP2CA, ACTN2, VPS53, GLI3, PDE5A, F3, GPSM2, EEF1G, SCGB2B2, GPM6B

Column: pnas.2300052120.sd01.xlsx-Endo-GeneId; pnas.2300052120.sd07.xlsx-Endo-GeneId
Caption: Dataset S01 (XLSX)  Click here for additional data file
Genes (661): ACVRL1, OGA, CGAS, SAMD12, TNS1, TGM2, OXR1, ADAMTS6, HSPA1B, NEMF, UBE2B, SOD2, ERBIN, C11orf91, RYBP, SYNE2, DENND1A, MSN, HAUS2, PALMD, SOCS3, TNFRSF1B, TJP1, AKT3, EML1, DDX5, GLIS3, DECR1, SCLT1, SLC25A37, NFE2L3, PPP1R15A, PLPPR4, CD2AP, MAP3K5, SUMF1, GATAD1, NALF1, TMCC1, UBE2D3, PAM, SPOCK2, FMR1, HERC1, KLC1, STIP1, ALS2, TCEAL9, PLVAP, CHN1, NFASC, HGSNAT, ANKRD36B, MON2, IGF1R, NHS, ERC1, TTC14, NOP58, RHOBTB1, CCSER2, NKRF, IL3RA, KIAA1671, MEF2A, RTN4, MFSD2A, ZNF800, LIMS2, STX8, OSBPL1A, ST13, MARCHF3, PLPP1, CCT3, DNM3, TGFBR3, FAM120B, INPP5D, PPP3R1, DENND4A, BCAS3, TENT2, NSD3, FAM168A, HMGB1, PGM5, CHRNA5, P4HA1, IMMP2L, SNX24, PRICKLE2, WWOX, ANKRD17, SUCLG2, PECAM1, FNBP4, ZBTB20, ZHX3, LCA5, MRTFB, NECTIN2, PRNP, NUDT4, ATP5F1B, ASPH, MPDZ, IER5, TMEM70, TRIB1, DDX17, PTPRG, PROM1, MTUS1, SASH1, STXBP6, COP1, MTR, CWF19L2, NFIL3, TAF7, ADGRL3, YWHAG, THADA, ATP10A, LSMEM1, ATP7B, EBF1, ANKDD1B, MTM1, PDZD2, TTC17, ABCG2, YTHDC1, PPIP5K2, RBM6, SERPINB6, VWF, SERINC5, HLF, DEDD2, H1-4, CXCL8, GPHRA, TAF15, MIB1, ZNF83, BCLAF1, FKBP4, RBM26, PGK1, LATS2, MBNL1, SLC5A3, PARVB, CEMIP2, OSBPL3, AKAP10, ESYT2, TBC1D5, TRIM26, PALD1, CPQ, PLLP, SLC7A11, TNFRSF10D, HNRNPA2B1, ITGB1, ZFAND2A, ZNF704, GLS, ANKRD37, SBF2, SLC10A1, CPEB4, SLC38A2, NBAS, P4HA2, CFAP96, MCL1, EIF4G3, SEPTIN7, FMNL2, MLLT10, TRAPPC9, GPCPD1, ENSA, ATF4, RPS6KA3, SMAD1, PCNX1, MECOM, CCND3, RREB1, KLHL2, ARNT2, WNT2B, RCOR3, MCF2L, IQGAP1, CNST, GIMAP7, ZZZ3, EXD3, MTSS1, THSD1, HSPA8, NR3C2, DIPK2B, MYEF2, PRKN, RBMX, PLEKHG1, RIMKLB, HTT, MIMS1, GPBP1, OPA3, CCDC68, SLC25A13, ZNF708, DENND4C, HSPH1, USPL1, MX1, MRPS6, CNTLN, REV3L, NUDC, SPATS2L, MTHFD1L, ITM2B, CEP192, LDLR, CARD8, HIF3A, SNX31, ATP9B, USP54, DNAJA4, STRN3, NT5DC1, MSX1, CUEDC1, DDX60L, TM4SF1, CRADD, WSB1, SLC7A5, CHD9, HIPK1, HSPA6, DOCK4, LCLAT1, EXOC4, SPOCK3, CKS2, AGAP1, C2CD4B, TOR1AIP2, BLTP1, MIDN, PARN, SMAD6, HYAL2, ANO10, ARMC8, UBE2D2, ZNF24, RASIP1, XPR1, CASP5, PLCG2, STAT3, IL4R, DNAJB1, UHRF2, ELAPOR2, CNKSR3, FGD5, HSP90AB1, ST6GAL1, HNRNPU, MBOAT7, PTPA, PHYKPL, GPHRB, NHLRC2, NUP133, THSD4, CCT5, HSPD1, SPTBN1, ADD1, CLIC2, CCDC194, MCU, SNX6, YY1, SCAPER, TARS1, MYCT1, CHIC2, NUCB1, HSPE1, PARD3B, DDX3Y, PPP2CB, ACADM, LIFR, SNX3, TFRC, TCF7L2, PLCB4, SENP7, CACYBP, RANBP17, MYCBP2, LNPEP, SNX29, CLASP2, DNAJB6, MRPL18, YARS1, ACSL4, DNTTIP2, BSG, DYNC2I1, IMMT, MVB12B, ICA1, ATXN10, LRRC8B, GSAP, YES1, RNF220, NAA16, NR4A1, POU2F2, EIF5, MYO6, ELOC, PLAUR, YBX3, CCDC88C, GJA1, SCMH1, MAFF, ARB2A, HPCAL1, PRELID2, EEFSEC, CYTH1, JCAD, WDR11, UNC13B, DNAAF9, SPARCL1, OPHN1, DYM, ZFHX3, SMG6, AFF1, UBB, MYRIP, ID1, RFX3, APP, LMBRD1, AP5M1, FXR1, FAM107B, RICTOR, ANKRD36C, HSP90AA1, KIF2A, KAT6B, MNAT1, ZNF761, RYR3, NUFIP2, SNAP23, LEF1, ENTPD1, MAP3K13, TRIM16, SDCBP, UPF3A, TSPYL2, EPN2, FAM241A, FBXO11, CSF1, TNRC6A, DHDH, BCKDHB, ATP2C1, RHOJ, RBPMS, LMCD1, TOP2B, ATAD2B, ATP11A, HSPA1L, SCN4A, VPS13B, MOB4, TUT4, ZNF423, LINC02798, FBXW10B, SLCO2B1, TAPT1, MICU3, MLKL, MT1E, BANP, THSD7A, ZDHHC21, ANXA1, CAMK2D, STAU2, QKI, TSHZ1, NFIA, XAF1, SEMA6B, DPH6, NLRP1, STPG4, LUZP1, IFI44L, FTO, ANKRD29, IRAK3, CCNY, ACKR1, SAMD4A, SNRK, NET1, KLHL5, ZC3HAV1, DAP, UBE4B, PLOD2, ZNF385B, FERMT3, SNED1, EPC1, LY96, PALM2AKAP2, LITAF, HSPA9, SAV1, BAZ1A, ASCC3, MBD5, VEZT, EHBP1, PLSCR2, NCOA1, ST6GALNAC3, R3HDM2, HABP4, CFAP161, PLEKHB2, LDLRAD4, UFSP2, DDHD2, HERPUD1, SORT1, RAP1GDS1, CCN2, NEK3, RAB28, PAPOLA, ABLIM1, CHLSN, NPIPB4, DNAJA1, LRBA, FUT8, PAK4, BAG3, RPS6KA2, AHSA1, RPAP2, LARP4, PPP3CC, PPID, COPA, SQSTM1, BABAM2, BCL6, HSPA4L, PNLDC1, SLC2A1, BCL10, NBEA, PDCD4, JUN, ATF3, CASP4, HSPA1A, AFDN, NKTR, IFI16, CD59, FOXP1, RABGAP1L, DHRSX, NRIP1, ITM2A, NFE2L2, COL4A2, SPINDOC, SERPINH1, ARFGEF2, BTNL9, ZEB1, FAXDC2, RNF169, CAP2, APBB2, ELOVL5, CCT4, TSC22D2, MAMSTR, LYST, PHKB, HLCS, TSC22D1, ZBTB16, SVIL, PKD2, ERG, TCN2, PNP, HIBCH, ITFG1, CYYR1, SULF2, SLC30A9, DNAJB4, DDX21, EPS15, PTGES3, ZBTB21, PTPRB, GCNA, SMARCAD1, CASP1, C17orf67, TDRD3, SESTD1, KDM5A, FTL, DOCK1, INTS8, ZNF33A, TBCD, POLG2, MCTP1, RBFOX2, HEATR5B, SOD1, PVR, MAML3, TACC1, ANKRD36, IBTK, ADGRF3, TEAD4, HSPB1, NSRP1, FOSL2, PLSCR4, OAZ1, USP25, TMCC3, SLCO1A2, AKAP9, LAMA3, ZKSCAN1, VGLL4, RBKS, ITPRID2, IFRD1, CHORDC1, SORBS1, STK39, GIPC2, NEK10, IFI44, TMC4, TCP1, CRIM1, ARHGAP5, TBC1D22A, PRSS23, INPP5A, CALCRL, PICALM, KCTD8, ZFP36L1, HNRNPF, VWA2, PTPRA, MRTFA, TEAD1, SUGT1, LRMDA, ITCH, PRKACB, SSH1, TMEM132C, SHPRH, JMJD6, NABP1, EIF1, ZNF280D, CCNL1, SKI, SRPK2, MORF4L2, CLK1, HEG1, BBS2, PTPDC1, LHFPL6, AHCTF1, UBAC2, ARID1B, ZNF518A, ASRGL1, RANGAP1, PRTG, ATP8B1, AZIN1, MPZL3, VPS51, DENND6A, TENT5A, EXOC6B, AUTS2, TANC1, ABHD3, AOPEP, PRKD2, ATP13A3, KTN1, BACE2, PBX1, TNFSF10, HERC2, SMYD3, ADK, RAP1B, MTERF1, G3BP1, SESN3

Column: pnas.2300052120.sd01.xlsx-InhPVALBI-GeneId; pnas.2300052120.sd07.xlsx-Inh-PVALB_I-GeneId
Caption: Dataset S01 (XLSX)  Click here for additional data file
Genes (265): TMEM132B, STIP1, MOSMO, CXCL13, SPOPL, NPHP1, SMIM12, TMEM178B, LDLRAD4, SCMH1, SLC9A9, SNRNP70, DNAJB1, B4GALT5, PLEKHA6, FMR1, NEK11, KCNJ6, CMYA5, NUCB1, ASIC2, RERE, IQGAP2, BAZ2A, MORC4, USPL1, HSP90AA1, GFM2, DCLK1, SAMTOR, HIBCH, OPA1, SEPTIN6, HSPD1, SYN3, BAG3, PTPRD, ELMOD1, MAP2K4, DENND2A, DCAF7, HERC4, KTN1, CELF4, BMERB1, BEND4, FAIM2, TAFA2, AHSA1, GPR75-ASB3, SNX31, SESN3, GPN1, BID, SMAD1, AMPH, WDR26, GNAL, HPSE2, ANKRD36C, UBB, LIMK2, SGCD, GRIN2B, AGAP3, BRD4, RORA, CCDC59, TTC28, OSBPL1A, GPHRB, CWF19L2, TRA2B, FAR2, WDR82, MYO5A, SLCO3A1, HSPA9, PDS5B, DIPK1A, SORCS1, GOLGA8B, HSPA1B, MAP1A, CNTN1, ZCCHC17, RELCH, SEPTIN7, NAA50, VAMP2, ANK3, APP, ANXA11, PHF8, SMPD3, UBE2D3, ATP6V1C1, ITPK1, SLC4A5, GMFG, VPS37B, ARMCX5-GPRASP2, HNRNPK, AFF2, CACYBP, KIAA1328, SLC38A1, SYT14, C9orf78, PLCG2, AHNAK, ZNF706, TASOR2, DCAF5, NRXN1, SH3RF3, CALM1, SNAP25, AR, TARBP1, PTK7, MEF2C, CALM3, RNF185, HSPH1, LINC02798, GRIA1, MIB1, RPS6KA2, SUGT1, SPARCL1, GNAS, TMC4, CCNG2, PPP2R2C, DNAJA4, FXR1, TCF20, NGRN, PACSIN1, EPB41L1, HSPB1, GNAO1, SNCB, SLC5A3, MYO16, MTCH1, ELOVL5, ANP32A, MAPRE2, YWHAB, CRYAB, ANKRD11, UBE2F, TET3, PNLDC1, HMGB1, BMS1, ADGRL3, RABGAP1L, ICA1, DTNA, GABBR2, HSPA1A, TBPL1, CAB39, NCOA2, NOP58, ARL17B, CAMK2N1, KIAA0408, TP53BP1, CNTNAP3B, ZDHHC14, CCDC81, KDM5A, HIVEP3, ATP2C1, KANSL1, DGKI, PHF14, CHORDC1, DERA, KIAA1217, PURA, MND1, PGAP1, MTCL3, RAI1, KDM4C, HS3ST4, PPP3R1, PTGES3, PRNP, STAT4, FAM135B, CELF5, ZMYND8, TSPYL1, SCN3A, JAM3, TENT4B, CYFIP2, RAB3B, ST8SIA5, KLHL25, HSPA6, HSP90AB1, HSPA4L, CYP39A1, B3GLCT, FKBP8, HUNK, PLEKHA3, MARCHF1, RGS5, CACNA1D, AHCTF1, CDK12, C17orf67, SCUBE2, SLC7A5, RAB6B, UBC, ACTR3C, DNAJB6, ITSN2, PPP1R42, PPP3CA, OPCML, TRPC5, MAP2, FBXL14, ANKDD1B, DNAJA1, MOB4, GNB1, YWHAG, SLC44A5, PAPOLA, DOP1A, TNRC6A, PTPRO, CERS6, HNRNPU, SEPTIN11, FLT3, SGSM1, MEIKIN, SNAP23, TMEM178A, SEZ6L, USF3, TYW3, PLPPR5, AOPEP, CAMKMT, TPST2, PALM2AKAP2, TRIM9, RYBP, POU2F2, HSPA4, CAP2, FAM222A

Column: pnas.2300052120.sd01.xlsx-InhPVALBII-GeneId; pnas.2300052120.sd07.xlsx-Inh-PVALB_II-GeneId
Caption: Dataset S01 (XLSX)  Click here for additional data file
Genes (10): YWHAG, MYO16, VAMP2, OSBPL1A, FMR1, MAP2, HSPH1, ARHGAP5, HIBCH, ACSL3
